Source: Rummagene, which extracts columns of genes from supplementary tables. Genes are given as human symbols even where the study used another organism, and not in the table's order.

Genes (2177): ZNF611, DNAJB4, P2RX4, UTP15, DLGAP5, SLC1A1, IFIT1, CAMK2D, KIF18A, TMEM140, RRM2, KHDRBS3, PLCE1, NUFIP1, ETV4, COL4A2, SFRP2, TMEM97, MFAP5, INPP5K, HSPD1, NSDHL, TCTN1, ADCY6, MATN2, RHOF, TLR3, SLAMF7, NBEAL1, PHYKPL, PAFAH1B3, CCDC69, TRMT6, SHD, CD52, CROT, GLDN, RNASEH2A, FTH1, SQOR, NTMT1, RAD18, GNAQ, CHCHD10, E2F1, ETHE1, MXI1, EPHA4, CHD7, NLGN4X, MMS22L, LIF, RBKS, TIMM50, MAD2L1, LGALS2, FOLR2, FOXRED2, ACAA1, HSPB8, RRS1, CCL19, JAM2, RHBDL2, MKI67, CASD1, CENPH, LTBP4, SLC6A19, NEDD4L, NAP1L2, TENT5A, CLIC5, AFF3, NAP1L1, CCNB1, CPNE1, IGH, NEUROD1, LITAF, C16orf89, AHCYL2, CBX4, ANPEP, EFCAB11, PRMT1, NTAQ1, VSIR, GLA, FRMD4B, SLC25A23, TPX2, SELENOP, MMP9, DUS3L, GOLM1, PPM1H, HAPLN1, FOXA1, CD27, SEMA6A, MCM4, DQX1, RNF125, OLFM1, CCDC80, AGFG2, SERPINH1, MRAP2, SNX24, DPY19L1, BCL2L15, GPATCH4, BRCA1, PIGR, GPX2, LRP8, MSI2, MMP11, MCM8, ATP6V0D1, CTTNBP2, ANKRD12, CLDN5, RETNLB, TRAF5, SPC25, EFHC2, SLC25A15, RARRES1, SPDL1, TFDP1, EEF1E1, RGCC, SLC39A6, FOXQ1, ARHGAP42, NEURL1B, RPF2, CTPS2, CCL24, ZZEF1, ENAH, ZNF503, MMRN1, GART, CCL28, AKAP19, DUSP14, TMT1A, CXXC5, ORC6, CDH13, BCL10, ZDHHC9, DLGAP4, AKR1B15, GPX3, SLC38A5, LEAP2, FKBP9, RILP, TOX, UBE2C, JOSD1, AIFM3, NOP58, GRPEL2, LAS1L, ADCY9, PANK3, CHP2, CALCOCO2, TCOF1, TAF1A, INTS13, MAPK3, LIPH, RCAN1, CFAP97, GTPBP4, S100A9, KLK1, FNBP1, SULF1, STXBP1, RRP9, SLC27A5, GCFC2, PLCB4, KRT15, CTSE, KALRN, PRKAA2, DUOXA2, NCAPG2, SPIN3, ANK2, PTK2B, TTK, ENTR1, POLB, CCDC85B, NOP16, NDRG3, CCT2, CSE1L, SLC35D1, RPL37A, KIF2C, POFUT1, AHCY, CTPS1, CLSTN1, LARP1, COL1A2, ARHGAP44, ANXA5, RUNDC3B, USP6NL, NEK2, ENC1, AP2B1, ZSCAN18, EHHADH, RAC1, PROX1, ACKR1, CELSR1, COL4A6, CEP41, POLD4, ME2, KBTBD11, CPA3, MOB3B, SYT7, EPHB4, PEX26, PLXNA1, MME, SPARCL1, PDLIM3, IL1B, CKB, CHTF18, NUDCD1, LDHD, WDR54, ZMYND19, TKT, EDNRA, USP2, COA1, HAND2, SLC67A1, CHCHD6, TP53RK, CDC14A, PPP1R3C, CCND1, XK, BDKRB1, CIPC, PCSK9, KLRB1, KRCC1, MRPS17, MSANTD3, POLR1F, NFASC, NONO, MAN1A1, BZW2, RIPK2, LAMP3, SOX4, TEX30, COX20, LARP6, NUP93, DDX27, CALML4, RAN, PRDX6, PRIM2, CLTB, ZBTB7C, AUNIP, SYNCRIP, GUCA2A, ECT2, AKR1C3, SPINK4, THNSL1, B3GNT8, CLU, ACSM3, MAPK6, TSPAN5, GPC4, DARS1, SCAMP2, MXRA5, DBF4, NDRG1, CDK4, CXCL12, NDN, SLC51B, SLC7A6, GPALPP1, NKX2-3, PPP1R16B, POLR1A, TNFRSF11B, DHDDS, PRR5L, COL18A1, CAPN2, ANK3, SAPCD2, KITLG, CXCL1, DPCD, CNST, TMEM54, APOLD1, ALPI, SCD, PTGS2, DCUN1D5, NEGR1, ABHD17C, CD1D, PTGDS, SMPD3, LAMP2, PLAAT2, APOBR, MYZAP, CTSG, GNPDA1, EDN2, PJA1, KIF4A, PROSER1, NRARP, AARS1, PRELID2, NR3C2, SLC43A1, CNN1, RTKN, ATP23, CKS1B, GRINA, GPAT3, TULP3, MPND, ZNF280C, NPTN, MAOA, ACSF2, BUB1B, GBA3, STIL, CD36, MBOAT1, GMPS, SP6, MGST3, DNAAF5, SMYD3, SYT13, PDP1, SCP2, GGT6, ASNS, GTSE1, CTSV, NIT2, PGCKA1, SLC38A4, TTC17, EIF2S2, MGLL, NKRF, SYNE1, IARS1, SLC2A8, THY1, MYO1D, TNS4, RUVBL1, ACOT11, DHRS9, AXDND1, MGAT4A, SEZ6L2, CHRNA3, COL3A1, MIGA2, PDE8A, SULT1B1, GPT, LMOD1, C6orf136, RIPK3, RRAS2, NR4A1, CCNDBP1, RBM28, PARM1, LRRFIP2, CES3, SESN1, TNC, PLAU, FUCA1, STMN1, MMP28, FSIP1, MIF, CDS1, TLN2, ZNF275, MPI, HAUS7, B3GALT4, PAXIP1, MYOT, MANEAL, RIMKLA, CAPN9, NOLC1, CD46, PYCR1, CDH19, GTF3A, ZNF200, TGFBI, MCFD2, TOMM34, RBM47, C3orf70, CLDN1, TROAP, PHLPP2, CASP7, KIT, TGIF1, APOBEC3B, METTL1, FTSJ1, SLC20A2, DCAF13, CENPE, FAM162A, ENTPD3, SSTR1, SLC5A6, LTV1, MMP1, PLCD1, SYTL4, GHR, CAMK2N1, CTNNBL1, FAM91A1, PPT1, FXYD5, PPP2R3A, KIFC1, RIOK1, MCTP2, VSTM2A, SYNE3, TCF3, CHMP1B, STIP1, HEATR1, MZB1, RUVBL2, TRIM28, ATP1B3, GLIPR2, HACD3, MIDEAS, CEBPB, TPD52L1, SERINC2, SPP1, P3H2, F2RL1, CENPF, NAALADL1, TBL2, TRMT112, DPEP1, EXD3, RNF24, BSG, PLCB1, STX12, RERG, LETM1, TEX11, BEST2, PFDN4, PTPRR, PDRG1, COL7A1, HBB, CLMN, FAM241B, ANO5, FKBP1B, TMEM171, RHEB, B3GNT7, GALK1, CCNB1IP1, GPN3, TMEM63A, CCL20, EDIL3, LCN2, ITM2A, EPB41L4B, IFIT2, FCER1A, TRPV3, VWA5A, MCM7, KCNMB1, ASXL1, CD209, HRCT1, PFKFB3, E2F3, AHNAK, FAM111B, GZMB, ANLN, LEF1, DDX39A, NUP155, SLC9A9, SYNE4, DDX60L, LZTS3, CHL1, FHL1, PUS7, ARMCX3, SAMD13, RFWD3, SIK1, SLC44A4, LRRC31, UPP1, CD177, NDRG2, RLIM, ADGRL3, PCDH7, TJP3, NR5A2, MAL, FERMT1, CNPY3, FMO4, MS4A1, NCOA7, CIP2A, DDX21, HADHB, TST, MBTPS2, AURKA, IQGAP3, GARS1, EMD, LRRC75A, PRKAR2B, ENPP3, CKS2, PTGER2, FAM107A, APCDD1, SNRPE, CA7, CNKSR3, PCLO, MRGBP, ACADVL, CRACD, SPRY4, ST3GAL2, ST6GALNAC1, GINS2, EXOSC4, ETNK1, TPD52L2, TM6SF2, YAP1, PDLIM2, NOSTRIN, FAM13C, NEDD4, FKBP10, SPIN4, CHGB, TTC9, MVP, HAUS6, MXD1, NDE1, INHBB, KLRC1, TOM1L2, PTP4A1, PEA15, TMEM220, FYB1, CFD, CDK1, STRADB, SGK2, CDHR5, MMP14, VEGFA, MYC, ATR, PLK1, TLR2, IGFBP6, UGGT2, WDR77, HSD17B2, NOP14, CD164, ABCC1, NAAA, KCTD12, PRIM1, KCNK10, MAP3K20, ANOS1, RTEL1, HPSE, SIGMAR1, TEX10, POLR2D, PDCD2L, EPHX2, JADE3, PNLIPRP2, KLK15, TMEM9, CDKN3, SLC25A32, LGALS4, RAB15, PAG1, LIAT1, LIG1, ITPKA, NPY, TNFSF10, IFT22, CCNA2, GEMIN5, CPT2, ADAM19, BMP3, AKR1B10, CMTM7, C4orf33, JCHAIN, SLC7A11, ZFYVE28, TMA16, IFITM3, LPCAT1, SLC5A1, HHLA2, ACADS, BUD23, SERPINE1, MAOB, SMARCC1, NME4, OCEL1, HECTD3, IFRD2, CCL15, CDCA8, BLOC1S1, C5orf34, CEACAM1, DGKA, TIMELESS, GDPD3, PPP1R14A, CDCA3, ECI2, TCFL5, CCDC34, FOXM1, SPATS2L, SHCBP1, SH3BP1, GULP1, RELN, PHLDA2, ANP32E, ABCE1, ACTG2, DNAJC10, TMEM158, PTK6, HYCC2, TLCD4, PRKDC, FZD5, HIGD1A, CDC42SE2, PUM3, TDP1, IFITM2, SGK1, INPP5D, RCAN2, PIEZO1, RAD51AP1, IMPDH1, MISP, PDE7B, MOCS3, HPGDS, NHSL1, FAM107B, PLOD3, SPRYD4, GUCA2B, ADAMTS9, MOCS1, FANCI, HS6ST2, DNAI4, OASL, RPP40, CSGALNACT1, CFI, RAB29, GZMA, TUBB3, IDO1, AP5M1, FABP1, CD69, AQP9, PIGZ, HSP90AB1, SLC22A5, GALNT12, GNA11, GGTA1, SYNM, TRIB3, CORO2A, RAVER2, PKMYT1, NIBAN1, CD48, BCAR3, CPNE8, TRANK1, CASP1, SLC37A2, SCNN1A, TP53INP2, SLC7A5, EPHB2, ACO2, CHN1, RRP1, RAPGEFL1, GRM8, ADA, TBXAS1, NFE2L3, PBK, PLD1, HOXD1, PCSK7, ODC1, PLSCR4, PGM5, ACACB, HSD11B2, PLEKHG6, TMEM236, BKGD, FBLN1, CXCL8, HNRNPDL, CBX7, SOCS2, H2BC5, EDN3, MND1, DSC2, ELOVL5, KIF14, H2AC6, TWNK, HM13, UFM1, ABI3BP, CES2, SMC2, SLC9A1, PLAAT4, TMED6, DENND1B, SCG2, H1-2, DES, COLEC12, LTK, FGFR2, DPP7, TRIM36, ATP8A1, ERN2, KAT2B, DBF4B, RBPMS, CDC50B, NLN, CCT6A, RIGI, ARMC10, TM9SF4, RHOU, ZNF511, S100P, DEF8, AKAP12, PODXL, PALD1, PFKFB2, SIAE, RETSAT, MARCHF3, CNNM4, EXOSC8, PACSIN2, FEM1C, KCTD1, WDR75, MAST2, GNG2, GINS4, NUSAP1, FCGR2B, SCNN1B, CCDC86, C2CD4B, XPO4, ASCL2, CHLSN, GOLT1A, CCL11, GON7, FLVCR2, PDE5A, ATP2B1, CHEK1, BEX1, SMCHD1, HJURP, MYBL2, XPO5, PDE4D, MS4A12, CIBAR1, EIF4EBP1, LGR6, SLC35A3, GPX8, NECTIN3, UCHL1, VPS37B, UTP20, AMOT, FBXO5, MACIR, VILL, PHGR1, CCN1, PSMG4, DUSP2, PJA2, TXLNG, GTF2IRD1, FCGBP, KLF7, AMOTL2, SLC16A9, AMPD1, GPATCH2, CDKN1A, CLIC6, TOP1MT, ATIC, TSPAN3, CBX3, DNTTIP1, SAMD9L, SOWAHA, BID, TMEM237, HPDL, CLDN7, SLC11A2, SLC16A1, NHERF1, PRRX1, GCNT3, NAPEPLD, CCDC152, YDJC, TSR1, CPED1, FLNB, ECRG4, FABP2, GPR180, ZMAT1, C1orf198, CTSH, SGO2, PLP1, HELLS, COL17A1, NCAPD2, PTPRO, CXCL2, HMGCL, PAQR4, NR1H4, TCF21, CDC25C, PHLDA1, PGAP4, FCGR3A, AQP11, POLA2, GNG7, TPSG1, DCTD, NPM3, SND1, SERTAD4, BEST4, SELENBP1, ORAI2, SPECC1, PALS1, DDX31, KIF16B, CACNB2, FMNL2, SLC3A1, MARVELD3, HOXA11, GIPC1, PRC1, PDCD5, APC, FABP4, ESCO2, ZSWIM6, MYO1A, PDZK1IP1, COL8A1, SOSTDC1, GPR34, SP5, IL11RA, PTGER4, RSL1D1, SPARC, CEMIP, PABPC1L, CPEB2, IPO7, NXPE1, PDE6A, SYNC, UCHL3, LRCH1, EEF1AKMT1, STMN3, DDX10, FGL2, POLE2, RANGAP1, FEN1, CAPN13, CRADD, NEDD9, SLC1A4, RCL1, CLYBL, CHST5, GSN, STPG1, POLR1D, IDH3A, AOC3, MEF2C, LEFTY1, HACD4, GATM, VPS4B, TSPAN1, CBFB, COL5A2, FGFR4, PRELP, TTF2, LSM5, P3H1, ADH6, MRC1, NPY1R, EREG, SLC46A3, SLCO2A1, UBE2S, A1CF, RXRA, EXO1, WDR12, BTF3L4, NXPE2, STC1, C8orf33, OTOP2, ANO7, VDR, DOK4, KDELR3, ENTPD8, NR3C1, HMOX1, SPON1, CNGA1, HS2ST1, SLC25A20, PLEKHB1, NHSL3, YME1L1, CENPN, TGS1, SLC35E4, PSMG1, FAM217B, KCNJ2, GRAMD1C, ZNRF3, CYP2S1, TLCD1, RELL1, PPP1R12B, PTPRH, ARL14, TCF7, SMIM5, CEACAM7, TXNIP, CCL8, DCN, TUBB, CLDN11, ABCG2, LRRN2, CLDN8, CHD6, TMEM45B, MARS2, MMP12, F13A1, FNDC1, ALCAM, KNL1, ADH1C, GPR15LG, FGFRL1, SMPD1, BUB1, CCL21, RIOK3, TACC3, AKAP7, CDK5, FAM3B, PPARGC1A, INHBA, BRAT1, ACBD6, DDIT4, PCMTD2, PCID2, EXOSC7, MYO19, STX19, BCO1, KCNE3, PTGS1, S100A11, NIT1, SRPRB, PITX1, E2F7, PRKACB, ITGB8, CARD16, CYP2C18, PNPT1, PABPC4, ABCD3, COL9A3, BORA, SLC51A, TMEM82, CR2, PTRH1, QPCT, C1orf210, CREB3L1, MAMDC2, NUP210, AKR1C1, CLIP4, CDCA5, BDH1, BMP2, DDX56, ACSS2, UBE2T, BAMBI, NXPE4, ATP6V1F, RLIG1, CPEB3, CCNJL, RNF152, GAB1, MSH6, AMN, NES, UTP4, EIF3B, ACAA2, MAP2K6, CAMTA1, TIPE3, AZGP1, ECHDC2, RECK, DEFA5, ATP5IF1, TP53I3, ASAP3, DIS3, CNTN4, NOL6, LAMC1, FGFR3, ICAM1, SMOX, SPMIP4, KIAA0513, LRRC1, ABI2, SSBP2, DUSP5, GGH, OGN, PIMREG, AGTRAP, NCAPG, CBS, SLC1A5, PLA2G2A, SRPX, SLC22A4, LRP11, TMEM185B, FBXO32, SINHCAF, CMPK2, SYNPO, FAM8A1, LYVE1, ANKRD16, SEMA3D, MB, COL5A1, SSPN, UHRF1, PCK1, SRI, SFXN3, INTS6, DTL, CDC42EP5, SLC6A6, SSBP1, NEBL, E2F6, PRKCB, MYH11, COL1A1, TACSTD2, ELL3, EZH2, MALL, GINM1, FARP1, SH3RF2, TMEM100, CDC45, ARID3A, KCNMA1, SEMA4G, SQLE, NSUN5, TMEM41A, BTNL3, PKIB, PTPN21, LAPTM4B, CYSTM1, UTP18, LPAR1, ITLN1, BMP4, CDCA4, SLC39A10, TRPM6, PDE9A, CCT3, GPSM2, MUC13, MFAP2, GALNT6, PLPP1, AEN, ETFDH, C1orf21, PRR11, CGRRF1, IL10RB, SLC17A5, TMEM161A, QPRT, OLFML2B, EXOSC2, CFL2, PPARD, MRE11, TTYH3, PEG3, RUBCNL, HILPDA, MAD2L2, RNASEL, DUSP1, PRPF6, ADNP, FASN, SLC25A22, PINK1, OSBPL1A, AURKB, MTFR2, PKM, NOP2, PEX11A, BGN, CA2, DTYMK, MSH2, SH3PXD2B, GSTA1, AXIN2, KL, ZNF367, POGLUT2, OTC, TIAM1, KTN1, RMDN2, OGFOD1, FN1, NQO2, ETFA, SEPTIN8, RPS14, AIRIM, EAPP, SH3BP4, CFB, TRIP13, FAM219B, LIPG, BMP7, RFC3, TRIM59, HEPACAM2, ATP2A3, KCTD9, SHROOM3, BCAS1, CTHRC1, PADI2, B9D1, CDH11, VLDLR, THRB, TEP1, NUDT1, SCUBE2, SLC6A9, TGDS, NUP35, LBR, EPB41L4A, PLS1, LMCD1, KIFC3, ATOSB, PRMT3, MRPS23, CADPS, AKR7A3, CCL5, POLR1B, FAS, TNFSF11, SYTL2, PUS1, LAMA1, SLC4A4, TNFRSF17, PAQR5, YAE1, SUGCT, MET, DDIAS, PRPS1, STK17B, KBTBD6, CLEC10A, SLC20A1, RPUSD4, GPD1L, NIFK, OSBPL3, ACVRL1, IL1R2, SLC6A8, BIRC5, RBP1, HECW2, ANTXR2, CCNE1, CXCL10, ATG4D, MRM2, GPR171, RPS6KA1, MUC1, TRPM2, SNX5, ZDHHC3, CLCN5, HPGD, NMU, STOX2, SLC36A1, PDK4, BRIX1, EXOSC5, GINS1, MTARC2, LPCAT4, BDKRB2, PYY, SLCO4A1, MCM2, ECE1, UGDH, MEIS1, MYL6B, MAF, CEP55, SCML1, PTP4A3, MZT1, NECTIN4, CD82, XPOT, IER5L, SH3BGRL2, ACSL4, SDHD, CLPB, IGSF9, BEX4, HSPH1, MCM6, SIPA1L2, CCL13, MAGED2, THBS2, SFXN1, ATP5F1A, NTM, APPL2, MTMR11, PFDN2, NOPCHAP1, SMPDL3B, SLC12A2, TGFA, PPRC1, POLR1G, POLA1, ZNF697, ZFP3, DRAM1, YTHDF1, TNFRSF10B, UTP25, WFDC2, WDR3, CDH3, FGFBP1, ADRM1, SCRN1, NMD3, MAGOHB, THBS1, CXCL11, RSPO3, GAREM1, SLC4A10, EPB41L3, NELFCD, RBPMS2, ASB9, ZC3H8, HMGCS2, SAMD9, SCARA5, ATAD2, KLHL7, PLS3, FFAR4, PAFAH2, RPS6KA5, TAMM41, CRYAB, IRAG2, TMCC3, MT1H, CNTN3, KCNN4, SMPDL3A, SPDEF, MCM3, HEXIM1, MCM10, CLCA1, SLC2A12, MCU, PSMA7, SFRP1, TNFRSF12A, MACC1, SLC39A5, ABHD6, LY6E, IGF1, PHF19, AMPD2, NCAPD3, CEP70, TBC1D16, EVI2B, GLTP, SLC13A2, ZPR1, REP15, KRT20, OAS1, E2F5, MS4A7, DSN1, MPC1, TFCP2L1, ACVR1C, TEF, UBA2, SLC29A1, CLDN23, SLC23A3, RANBP1, GRB10, RNF43, OAF, PNO1, GNE, NAA15, PPP1R14D, ZYX, AOC1, PSD3, MPEG1, KIF15, GIMAP7, FBLIM1, CXCL9, PAQR8, EIF5B, RETREG1, COL12A1, NMNAT1, SLC23A1, CA4, CCDC167, FXYD3, MFSD12, CKAP5, CDK5RAP1, PTK7, MCOLN2, BARX2, PLCG2, NOB1, DOCK10, NAT10, SPNS2, SI, KIF13B, MAGI3, CPM, PGM1, PLAAT3, LIFR, CKAP2, MT1E, RECQL4, ERLN, RNF186, CCNG2, ACOX1, CHCHD7, SST, ANO6, NCAPH, COXFA4L3, GRAMD1A, AGAP3, PALB2, LGR5, KIF23, TUBAL3, TMEM37, HGD, HDAC9, VSNL1, FOSL2, ACAT1, ZER1, CDC25A, SOX9, TRMT1, SLC26A2, VPS35L, FIBIN, CPT1A, POLR1E, RNASE1, ASPM, CYCS, CLRN3, ELOVL6, TMEM253, NFXL1, ABHD3, STYK1, PHKA1, KLF9, PLPP3, GAL, NR2C2AP, PACC1, TRRAP, CD276, RGS13, VAPA, S100A14, MUC12, NUP205, CNNM2, DAAM2, ADAM28, NPM1, GGCT, LGALS9, CCDC68, ENOX2, DUS4L, GNG4, ISX, ADGRG1, WDR46, SEMA3A, EBPL, CASP5, PRPF4, NPRL3, RGMA, CACNA2D4, ZP3, CHPF, PHGDH, CAVIN2, GPR18, PLAGL2, GSKIP, FGGY, TDP2, C7, CDHR2, IRF4, ESPN, CAPN8, GRAMD4, COL4A1, C2orf72, CPTP, PAK1IP1, VMA21, LXN, XDH, AVPI1, SUCLG2, FAM216A, KLF4, SLC60A1, SH3KBP1, MOGAT2, NAT9, GDPD2, NANP, TTI1, CAD, IFFO2, GNG12, TOP2A, GDA, AKR1C2, CMBL, HMMR, OPN3, BTBD3, EEPD1, GLS, TRAP1, BTNL8, FRMD3, STAB1, ANGEL1, KIF20A, ITGA2, P2RY14, PAPSS2, LRRC19, METRNL, SUSD3, BCL2, DNA2, ENOPH1, NUP58, R3HDM1, IPO5, IRS1, MT1G, SOCS3, PHF20, NHS, RHBDF2, ADH1B, SLC12A8, PID1, IPO9, BBLN, CDKN2B, PELI2, NT5DC2, DNMT1, CDK12, VIPR1, EGLN3, DENND2A, ADIRF, BTD, S100B, NBPF1, CLCA4, PLOD2, WNT5A, GNAI1, PTN, RACGAP1, ASF1B, SNRPF, TRHDE, ACTN1, PPP1R36, MT1M, NEK6, NTN4, C2, IFITM1, RPL7L1, MRPL17, RPL22L1, AGR3, ABHD5, SLC17A4, SRM, HSPA2, DEFA6, WDR43, CAPN5, SH2D2A, DST, ZNF239, ZG16, BICDL2, ITM2C, FANCD2, CD8A, EIF5A2, SEMA6D, TINAG, SNX10, ABCB1, EIF4E3, ATP8B1, SLC2A13, MYOCD, B3GALT6, ALDH1A1, MT2A, CLCN2, PTPRCAP, SLC22A23, FAM177B, RASSF6, ARHGEF37, FGD4, STMN2, QSOX2, PLCL2, SLC3A2, GBA2, RIMS3, ARRDC4, CAB39, SUV39H1, MIER3, UGT2B17, LTBP2, CDCA7, CDCA2, UBQLN4, CENPW, DUSP10, UGP2, KCNK5, NMB, ENTREP2, MUC2, DEPDC1B, CFAP263, SLC2A1, CYP4F12, ENDOD1, IL18, ECE2, GCNT2, AGT, LGR4, SIDT1, RNASEH2B, AVIL, ADTRP, TGM2, TIMP3, GINS3, LARGE1, SLC25A34, IQGAP2, MAGI2, PAICS, MTIF3, DPYD, ECM1, FOXF2, CD44, ADGRG7, TMEM72, SLITRK6, CDC20, RAP1A, CDC6, TSPAN7, NTRK2, MYLK, RRP15, SPINT1, AKAP9, IMPA1, BACE2, CFH, MESP1, MT1F, PI15, SORD, BHLHE40, RSAD2, ZNF415, GSDMB, FAM3D, GRAMD2B, CYBRD1, DGAT2, IMMP2L, ZNF593, CDA, FNIP2, CETN2, RAB27A, AQP8, PPA1, POU2AF1, PPAT, MTFR1, PMM1, HSBP1L1, DNAJC2, CCNYL1, CENPL, SOX12, TTC38, HK2, GCG, TMEM123, TRAF3IP2, NOC3L, MPPE1, CCNF, NLE1, POP1, GPA33, USP27X, PPIL1, FOXD2, PCDH17, ARHGEF39, DEFB1, PIP5K1B, LYAR, AREG, PACSIN3, IGSF3, LRRC66, ABCA5, RTN1, WEE1, COL6A3, VSIG2, CGN, SOCS6, TENT5C, AKAP5, SCGB2A1, PTGIS, LIMA1, DENND5B, ZNF655, PRDX4, ASAP1, GPT2, ADAMTS4, CHRDL1, NUP62CL, CHP1, ZC3H12C, RRP12, CDC25B, MFAP4, CA12, HTRA3, ST6GALNAC6, MTUS1, STAP2, SPPL2A, TGIF2, RAD54B, C1QTNF12, NOVA1, GTF2F2, DIMT1, TESK2, ARID5B, MUC4, PROM2, BPNT1, MEP1A, SMIM14, SNTB1, ATOSA, IMPA2, SECTM1, DYRK2, ADRB1, RNF114, KIF21B, SHMT2, PSPH, TBC1D9, PARPBP, ADCY3, MIA2, TRIM29, PABIR2, HINT1, GPR143, MIER1, CIDEB, TTPAL, CMSS1, LOXL2, SLC26A3, RFC4, CDT1, CHGA, B3GNT6, PITPNM3, PRSS3, COL4A5, MUC5B, ANXA3, TSEN15, MT1X, ENPP2, TMEM120A, CA1, CDH17, NDNF, GREM2, WDR74, C16orf54, RCC1, PPARG, IER3, PROCR, ILF3, IL6R, NXT1, HES6, DUSP4, HOXB8, GDF15, AGO2, TMEM59, PSAT1, PGPEP1, SLC35G1, CALU, ACTR5, FOXA2, ALDH4A1, ADRA2A, HIP1, TMIGD1, LMBR1, ZC3HAV1L, LRP3, TNFAIP6, ENTPD5, DDX60, LYPD8, SSX2IP, DIAPH3, CPNE5, MAP4K4, VWA1, CNN2, C1orf115, FIGNL1, PTGDR, GPCPD1, C19orf33, DHRS1, SACK1D, ABCC3, FAM114A1, DACH1, CYP4X1, EXOSC3, WASL, ARMCX1, TMC4, EDNRB, ADAMDEC1, CITED2, NUF2, C11orf86, TMEM61, EARS2, EYA2, JPH1, TIMP1, BLM, GBP3, VIP, SNRPB, DNASE1L3, SCIN, CDKN2A, NAT1, LDLRAD3, ABCA8, METTL26, DSCC1, TCN2, IRAK1, PER3, EFEMP1, GFRA2, DTD1, CNRIP1, EIF2S3, SERPINE2, SERPINB5, ZNF575, ALKAL2, ISG20, PLN, PDGFRB, BCL2L12, RPL35A, TRAK1, SLC41A2, PDPN, EFNA5, HMGA1, SPINK5, MINDY1, VCAN, RCC2, NHP2, MEST, POLR1C, BHLHE41, HSD17B11, SYNPO2, PPM1A, CRAT, COMT, MORC4, ADRB2, TMPRSS2, AMT, MTM1, PMEPA1, PBLD, SESN2, PATZ1, SYTL5, CRIP1, EMP1, SLC7A1, UGT2A3, SETBP1, TBX3, PXMP2, DDX55, DDR2, FDCSP, NHERF4, ASB7, PMAIP1, RAE1, UGT2B15, MRTO4, GSTZ1, INAVA, RNF145, WDR35, EPAS1, C2CD4A, FSCN1, APOC1, PDGFA, TP53INP1, MSL3B, NUCLEOLIN, FMO5, MYOM1, NNMT, FXYD1, BYSL, DHCR7, POLD2, CD55, TLCD3A, ACADM, RFXAP, RHOC, PLAC8, MTHFD1, LGALSL, EFNA3, GLOD5, NAA25, RCBTB1, CWH43, TEAD4, C8G, PRPH, LMNB2, JAML, EPHB3, TRIM31, CMTM8, TMEM35A, ZFTA, ENPP1, NAT2, TCEA3, ETS2, DUOX2, DHRS11, VARS1, GIMAP4, OLA1, CXCL3, ST3GAL4, MS4A8, SLC9A2, MTHFD2, ATP11A
Column: 41598_2023_50230_MOESM1_ESM.xlsx-Supplementary_Table_6-Unnamed_1
Caption: value of an adjusted p value < 0.05 and a |log2 fold change (L2FC)|> **1**  Supplementary Information

Paper: PMC10761719 (part 2 of 3)
